Gene lists read by software from the paper's tables and supplementary files (Rummagene). Names were converted to human gene symbols, whatever the organism studied; row order is not kept.

Genes (42): BCL2, CACNA1E, CCK, CDH12, CDH13, CYFIP1, DCC, DNM3, DYSF, EFNA5, EPB41L3, EXOC4, FARP1, GRID2, GRM3, HTR1F, ITGAV, KCNIP2, KCNQ3, LRRC4C, MAGI2, MET, MYH10, NEFL, NPTX2, NRG1, NRXN2, NTNG1, PARD3, PAX2, PCDH11X, PDGFD, PHACTR1, PTPRD, PTPRR, PTPRT, RIT2, ROBO1, SEMA6D, SEZ6L, SNCG, TNIK
Column: 41586_2021_3813_MOESM5_ESM.xlsx-frem3_depth_genes_go-gene
Caption: 3b, c in agreement with other studies16,17,19. FREM3 neurons span the full depth of L**2**  Summary results of statistical tests for morphoelectric feature differences within and between human and mouse t-types. Full list of genes with expression levels that were found to be depth dependent in transcriptomic analysis

Paper: PMC8494638
